Paper: PMC12246428
Source: Rummagene, which extracts columns of genes from supplementary tables. Genes are given as human symbols even where the study used another organism, and not in the table's order.

Column: 41419_2025_7836_MOESM9_ESM.docx-0-Genes
Genes (5): MRC1, GAPDH, CD86, CD36, CD163

Column: 41419_2025_7836_MOESM9_ESM.docx-4-Gene
Genes (28): FUOM, ZFAND5, COTL1, FBN2, TRAPPC10, PLIN2, FTH1, IMPA2, TNFRSF12A, SPTSSA, TTLL4, CDC42EP4, RASSF4, TET3, ATP2A3, KCNE3, DESI1, ZNF333, TESC, FRAT1, DPYSL2, SUFU, NFE2, LTBP1, TOM1, ZFAND3, NFKBIA, RELL2
